Gene lists read by software from the paper's tables and supplementary files (Rummagene). Names were converted to human gene symbols, whatever the organism studied; row order is not kept.

Genes (45): XRCC5 TUBB6 ANXA2 RNASE2 SULT1A1 SPRYD4 RHOT2 H1-5 H2BC5 SET CAPG VIM ANXA1 RPS12 SLC2A3 KHDRBS1 HNRNPC RPS28 H4C9 HNRNPUL2 HLA-DRA ABCB6 LYZ SAMHD1 HNRNPU HNRNPD VPS37A RAC1 ARMCX3 CCT4 HSPB1 CARHSP1 YIF1B CPPED1 EEF1D PYCARD DEFA1 ANXA6 FMNL1 DCLRE1A TMED3 KDELR1 MNDA PRMT1 H2BC3
Column: 196589.f1.xlsx-SET1-Unnamed_1; 196589.f1.xlsx-SET2_experimental_replicate-Unnamed_1
Caption: The differential proteins and their fold change, peptides and gene ontology information are shown in Supporting Information Table 1

Paper: PMC4439496
